Paper: PMC11070704
Gene lists read by software from the paper's tables and supplementary files (Rummagene). Names were converted to human gene symbols, whatever the organism studied; row order is not kept.

Column: mmc1.pdf-9-Gene_name
Genes (13): GUSB, TFRC, ACTB, ACSL4, SLC7A11, TBP, DHFR, PLA2G6, PTGS2, PLA2G7, PLA2G10, GPX4, NFE2L2
